Source: Rummagene, which extracts columns of genes from supplementary tables. Genes are given as human symbols even where the study used another organism, and not in the table's order.

Genes (9): ATRX CD44 GFAP OLIG2 PDGFRA PTEN SOX10 SOX2 TP53
Column: 40478_2022_Article_1340.nxml--Marker
Caption: which were loosely arranged into clusters and embedded within a course fibrillar background (Fig. **1**)  Immunostains from primary and recurrent resectionGFAPCD44PDGFRASOX2OLIG2SOX10IDH1 R132HATRXPTENTP53H3 K27MKI67

Paper: PMC9052613
